Source: Rummagene, which extracts columns of genes from supplementary tables. Genes are given as human symbols even where the study used another organism, and not in the table's order.

Genes (13): AMBRA1, HDAC1, HDAC10, HDAC11, HDAC2, HDAC3, HDAC4, HDAC5, HDAC6, HDAC7, HDAC8, HDAC9, MYC
Column: 9635674.f1.docx-1-Gene
Caption: Figure S1: miR-181a-2-3p is a key molecule inhibiting autophagy of aged cardiomyocytes in HPostC. Figure S2: the CpG island of miR-181a-2-3p was identified by UCSC Genome Browser and Meth Primer. Figure S3: the protein expression of DNMT3b was detected by Western blot in aged cardiomyocytes transfected with sh-DNMT3b (sh-DNMT3b-1, sh-DNMT3b-2). Figure S4: the expression of HDAC2, HDAC7, and HDAC11 in aged cardiomyocytes. Figure S5: the GO biological process analysis of HDAC2. Figure S6: c-Myc expression in aged cardiomyocytes. Figure S7: c-Myc binding sites at miR-181a-2-3p promoter. Table S1: sequences of shRNAs against AMBRA1, DNMT3b, HDAC2, HDAC7, HDAC11, and c-Myc. Table S2: primer sequences for qRT-PCR. Table S3: primer sequences for nMS-PCR. Table S4: primer sequences for ChIP assay  Click here for additional data file

Paper: PMC9155916
